Paper: PMC4562906
Gene lists read by software from the paper's tables and supplementary files (Rummagene). Names were converted to human gene symbols, whatever the organism studied; row order is not kept.

Column: mmc2.xlsx-Mitosis-Genes_with_ontologies_related_to_mitosis_Significant_changing_genes_on_Figure_3D
Caption: significantly (5% false discovery rate [FDR]) altered in mitoses with activated Ras (Figure 3D; **Table S2**)  Table S2. RasV12-Induced Changes in Mitotic Transcripts, Related to Figure 3This table lists genes (first column) involved in mitosis-related process (indicated as “Mitosis” in a second column, corresponding to heatmap shown in Figure 3D for significantly changed genes in H-RasV12-expressing mitoses), organization and assembly of mitotic spindle (indicated as “Mitotic spindle” in a second column, corresponding to Figure 3F for significantly changed genes in H-RasV12-expressing mitoses), or chromatin maintenance or function (indicated as “Chromatin” in a second column corresponding to Figure 3G for significantly changed genes in H-RasV12-expressing mitoses). Corresponding mean expression levels for uninduced (Control) and 4-day RasV12-activated (Ras) samples (from three replicas), log fold change, and false discovery rate (q value) are shown
Genes (353): PSMD10, RANBP2, ANAPC4, STMN1, PPP2CB, INCENP, TUBB, ORC6, CDC25C, PSMB7, TUBB4A, NDE1, STAG2, PSMD6, STAG1, MCM8, DLGAP5, RAD17, PSMD4, CALD1, CDK1, BIRC5, NUF2, SGO1, PSME1, ZW10, CEP135, CEP55, NUSAP1, CDKN2B, CEP63, PSMA1, RPA1, CENPE, CDC6, UBA52, PRC1, PAFAH1B1, PSMC1, ANAPC7, PSMD1, ACTR1A, PSME4, CEP72, TGFA, OFD1, CDK7, ASPM, TARDBP, KATNB1, CDK2AP1, NUP133, KIF25, PSMD7, SMC4, BUB3, KATNA1, B9D2, CCNB2, CDCA8, PSMB8, DBF4, PLK1, PSMC4, ITGB3BP, PRKAR2B, MCM3, RINT1, RANGAP1, PRIM1, ZWINT, CDKN2A, CENPI, PSMD14, TTK, MPHOSPH9, NEDD1, NBN, CLASP2, PSMC6, PSMB9, BRSK1, UBE2C, CDCA2, NCAPD2, CPAP, SPC24, TTN, DCTN2, CEP250, PPP2R5D, SMC1A, NOLC1, PRIM2, PML, ORC4, MCM6, CDC23, TUBA4A, NUDC, CDCA5, PTTG1, PSMD9, CHFR, MAD2L1, PMF1, SAC3D1, CENPK, PSEN1, SKA2, MCM5, CDK2, PSMB2, PSMB4, CENPQ, MCM4, CSNK1E, HSP90AA1, CENPO, CETN1, MCM7, PSMD2, PPP2R5E, CCNA1, TPX2, PPP2R5C, MPHOSPH6, GORASP1, PSMA2, KIF2B, PSMD5, CDT1, TUBGCP3, CEP43, PCNT, CCNB1, DYNC1H1, LMLN, DDX11, CEP57, PSEN2, PSMD11, CEP76, KIF15, PCBP4, RPS27A, PCM1, KIF2A, TRIAP1, E2F3, TUBA1A, ALMS1, RPA4, RAD21, UBE2D1, TUBG2, CDC25A, SEH1L, YWHAG, CLIP1, AURKA, AIFM2, ANAPC5, ORC5, CDKN1A, MCM10, GML, TGFB1, PSMC3, FBXO5, KIF20A, AKAP8, CKAP5, CEP41, PPP2R1A, TUBGCP5, HAUS2, MYO6, ZWILCH, NCAPH, PPP1CC, EPGN, NUP37, NDC80, NEK2, ORC1, SDCCAG8, MAPRE1, KNL1, PSMA4, PSMA6, PSMB3, ANAPC1, PSMB10, MAD1L1, POLA1, TPD52L1, AURKB, PPP2R5A, VCPIP1, SGO2, PPP2CA, HMGB2, G2E3, CENPA, CDC25B, MKI67, KIF22, KIF23, ORC2, CDC45, SPC25, PLK4, APC2, MNAT1, PSMC2, NSL1, CDC20, RPS27, DCTN1, ANAPC2, ORC3, POLE, ATM, RCC1, KHDRBS1, CEP164, POLE2, CDC27, CENPT, USH1C, CSNK1D, NPM2, PSMD8, CDC16, CNTRL, AKAP9, CENPP, DFFB, NUP85, DYNLL1, TUBGCP6, SEC13, CCNF, PDS5B, AHCTF1, NUP107, PIN1, CEP70, CDK5RAP2, PPP2R1B, MIS12, MAD2L2, POLA2, TAOK1, PSMC5, PRMT5, CDH1, PSMA3, LATS2, ANAPC11, ZNRD2, CENPH, CDC14A, PAM, ERCC6L, TUBB4B, KIF18A, NEK6, GMNN, RANBP1, UBE2E1, PKMYT1, CEP290, ARL8B, NDEL1, PSMB1, PSME2, LATS1, BUB1, HMMR, PSMB6, DSN1, DCTN3, PSMB5, KPNB1, DYNC1I2, RAN, APC, SSNA1, CCNA2, CCNH, CENPU, XPO1, SUMO3, KPNA2, CENPN, TUBGCP2, SUGT1, SKA1, E2F2, CDK11B, CHMP1A, CDC7, PSMD3, YWHAE, CDC26, ANLN, EGF, CLASP1, KIF11, SMC3, PBRM1, NINL, NUP43, RPA3, NUMA1, RPA2, PSMD13, ARL8A, TUBG1, KIF2C, SUN2, MCM2, POLB, PSMA7, CETN2, PSMF1, PSMA8, PPP2R5B, CENPM, CENPF, ESPL1, E2F1, NEDD9, ANAPC10, RCC2, CDK13, PSMA5, CENPL, PPP5C, PRKACA, BUB1B, CEP192, TOP2A, ACIN1, PSMD12, WEE1, CD28, KNTC1, EREG, KIF4A, CIT

Column: mmc2.xlsx-Mitosis-Unnamed_1
Genes (336): PSMA5, PRKACA, NUP85, NCAPD2, NDE1, RPS27, PAM, CEP43, ATM, DDX11, PSMD7, SAC3D1, DLGAP5, PPP2R5D, KIF4A, TUBG2, CEP55, ZNRD2, PPP2R5C, NSL1, POLB, PSMC1, EREG, PSMA6, CETN1, RPA1, PSMA8, PSMB10, CEP57, KIF2A, KNL1, AKAP8, MNAT1, PPP2R5E, CENPN, RAD21, CDC25B, PSMA4, RPS27A, PSMB6, G2E3, MIS12, NEK6, PMF1, TAOK1, PSMA3, AIFM2, DFFB, NUF2, PSME2, PSMD10, KPNB1, DYNLL1, HMMR, KIF25, GORASP1, DCTN3, CDC25A, NUP107, MAPRE1, CLASP1, ORC2, ACTR1A, PSMC3, KIF15, PLK4, DSN1, KIF2B, TUBGCP2, PPP2R5A, TARDBP, PDS5B, PSMD3, EGF, CEP70, MCM2, DYNC1H1, TUBGCP6, DYNC1I2, CEP290, PRC1, MAD2L2, PSMD14, TUBG1, CEP63, CPAP, AHCTF1, PSMD2, PSMD4, STAG2, WEE1, EPGN, RPA4, CCNA1, PSMD11, CSNK1D, CENPA, MAD2L1, CDC6, SMC3, PSEN1, CDK2, NUMA1, PPP2R1A, ZWINT, AKAP9, APC, PSMD6, SEH1L, HSP90AA1, UBE2C, CEP192, STAG1, MCM3, TUBA1A, SMC4, TPD52L1, NPM2, ANLN, LATS1, CDC16, HAUS2, NOLC1, PRKAR2B, CDC27, CENPK, POLE2, TPX2, CCNF, PPP5C, B9D2, CENPM, GML, KIF22, CLASP2, MCM4, DCTN1, ASPM, YWHAG, APC2, RANGAP1, CDK11B, CHFR, PRIM1, CKAP5, ARL8A, PSMB1, KIF11, PTTG1, PRMT5, GMNN, RANBP1, PSME1, SUN2, TOP2A, SDCCAG8, SKA2, TUBA4A, PSEN2, DCTN2, PBRM1, LMLN, MCM10, KIF18A, ORC5, XPO1, PSMC6, CENPF, ZW10, FBXO5, PSMD5, CDC23, NUP133, SGO2, ORC3, MCM8, CDC45, NDC80, CDC26, YWHAE, PCBP4, PSMA7, CDCA5, E2F1, CHMP1A, ANAPC7, RANBP2, CCNH, VCPIP1, NUSAP1, PSMD12, CDH1, RCC2, LATS2, CDKN1A, TUBGCP3, PSMD9, RINT1, PSMD8, ACIN1, CEP250, CDK2AP1, NBN, E2F3, ESPL1, ZWILCH, PSMC2, CEP76, ORC6, KIF2C, ORC1, CCNB1, CDCA2, E2F2, CLIP1, CSNK1E, KATNA1, CENPQ, CEP164, CEP135, TRIAP1, PSMF1, CDK1, STMN1, CEP131, SEC13, CDCA8, RPA3, PML, AURKB, OFD1, SGO1, CDKN2B, RAN, SUGT1, PCM1, POLA2, AURKA, SSNA1, SPC24, MAD1L1, NUDC, NDEL1, BUB3, BUB1B, MCM5, PSMB4, CNTRL, PPP2CA, CDC7, CENPS, DBF4, TUBB4B, RPA2, PSMD13, NUP37, TGFB1, CENPI, PSMC5, HMGB2, PSMC4, UBE2E1, BIRC5, CCNA2, CDKN2A, NUP43, CDC20, ANAPC2, ITGB3BP, TTK, TUBB4A, PIN1, ALMS1, CENPE, ARL8B, PKMYT1, BUB1, CALD1, PAFAH1B1, PSMB7, KHDRBS1, PRIM2, NINL, PSMB5, CENPT, ERCC6L, NCAPH, CENPO, NEDD1, NEDD9, TTN, BRSK1, PCNT, ANAPC4, CENPH, MKI67, CIT, KNTC1, PPP1CC, KIF20A, MYO6, CENPP, KIF23, CDK13, PPP2R5B, CDT1, RCC1, CEP72, INCENP, CENPU, PSMB2, CDK5RAP2, CCNB2, CDC14A, MPHOSPH6, ANAPC1, UBA52, CDC25C, POLA1, ANAPC10, PSME4, MCM7, SUMO3, MCM6, MPHOSPH9, CD28, USH1C, ANAPC11, PSMD1, POLE, CENPL, UBE2D1, NEK2, ORC4, PPP2CB, PLK1

Column: mmc2.xlsx-Mitotic_Spindle-
Genes (70): KIF3B, NLRC4, BIRC5, XIAP, FLNA, RCC1, RACGAP1, STMN1, KIFC1, MAP4, PRC1, PLK1, SPC25, RNF103-CHMP3, DCTN2, TPX2, PARP3, PKD1, SPICE1, CHMP3, CHMP1A, CHMP1B, CHMP4B, EML1, INTS13, STIL, CHMP5, BIRC7, RAN, KIF23, TPR, NDC80, MAP9, MYBL2, ARHGEF10, AURKA, BIRC3, DCTN6, SBDS, KIF11, SMC3, BIRC2, MAP10, RAB11A, CCNB1, TTK, PDCD6IP, CHMP4C, TNKS, SMC1A, DYNC1H1, NEK2, KIF2A, PTPA, AURKB, CHMP2B, SUN2, BORA, KIF4B, RHOA, AURKC, OFD1, CHEK2, CEP126, PLK2, CHMP2A, VPS4B, KIF4A, NAIP, PSRC1

Column: mmc2.xlsx-Mitotic_Spindle-Genes_with_ontologies_related_to_mitotic_spindle_Significant_changing_genes_on_Figure_3F
Genes (66): MAP10, XIAP, PKD1, PARP3, CHMP5, TPX2, PRC1, CHMP2B, AURKB, CHEK2, CHMP4C, STIL, TPR, CHMP2A, RACGAP1, CEP126, EML1, NDC80, TNKS, CHMP4B, STMN1, MAP9, DCTN6, SPICE1, KIF3B, SUN2, BORA, PTPA, BIRC2, NEK2, RNF103-CHMP3, MAP4, OFD1, RAN, PDCD6IP, TTK, SBDS, KIF23, PLK2, RAB11A, AURKC, INTS13, PSRC1, ARHGEF10, VPS4B, CHMP1A, CHMP3, PLK1, SMC3, KIFC1, RHOA, BIRC5, KIF11, DCTN2, KIF4A, DYNC1H1, MYBL2, RCC1, CHMP1B, AURKA, CCNB1, NLRC4, KIF2A, BIRC7, BIRC3, KIF4B

Column: mmc2.xlsx-Chromatin-Unnamed_0
Genes (421): PLK1, TPM1, MAD2L1, DAPK3, SMARCA4, H3C15, SMARCC2, PRDM5, MBD6, ARID5B, SUPT5H, CHD4, ATR, JARID2, CYP27B1, HAT1, SMARCC1, COMMD1, SETD1B, CHD6, MAFG, BAZ2B, CSE1L, KDM4B, PJA2, H2AZ1, SIRT3, PRMT7, MYC, HBG1, EDF1, PRKAA2, ASXL1, GMNN, JUNB, BRPF1, HDAC5, SAFB, CBX2, SP3, GTF3C4, EZH1, SMARCA2, HDAC3, RAD21, TMPO, MTA1, VIM, DNMT3A, MTA2, SFMBT1, NSD1, DACH1, SIN3B, CTNNB1, CBX7, H2AJ, GSN, ASH1L, UBE2I, SET, TP53BP1, POU2F1, HDAC4, L3MBTL2, TAF1, GABRB3, ARID1B, FOXC2, ZBTB33, CEBPB, CDYL, PCGF5, H3-4, TAPBP, ATM, SFMBT2, DOK4, NR1I3, MBD2, CHD3, PAX5, TCEA1, RNF2, SMYD2, BRDT, OIP5, RING1, UBE2B, PRDM6, PCMT1, SMUG1, CBX8, PHF1, NR3C1, CBX3, STAT6, SUV39H1, E2F3, GTF2I, SUPT16H, HDAC10, SMARCB1, SMARCE1, DICER1, HMGN3, HDAC11, H1-0, UBE2A, RNF20, JMJD4, EP400, NPM1, DDB1, SIRT6, PAM, SND1, HDAC6, HMG20A, HMGN4, PRDM1, NSD2, CYP2B6, SOX12, CUL4A, CITED4, CTSL, RET, MAOB, HMGB1, SLBP, PHC3, BAZ2A, SIRT4, TSPYL5, SUV39H2, PCGF2, RPA1, DLX2, MBD5, CNOT2, SRCAP, TOX, PSIP1, H1-4, HELLS, MMP9, PRKCD, BMI1, EP300, MBD3, REXO1, KMT5B, NFKB1, ASF1B, TNF, LMNB2, WNT5A, MAF, UXT, ING4, SIN3A, MCM2, CARM1, RAD54L, MYBL2, UBE2E1, ASF1A, CUL4B, FBXL19, PARP1, PTMA, GLI1, GATA3, NAP1L1, HMGA2, SNAI1, IRF3, FOXA2, PIN1, ATAD2, SMAD4, USP51, H2BC17, CHD7, FOXL2, CHD8, SETDB2, TTF2, TCF7L2, DDX1, H3C6, ESR2, RCBTB1, MAFK, E2F1, ARID5A, BOP1, USP16, PRDM4, AURKB, ING1, MYO1C, MACROH2A2, RBBP4, USP22, YY1, STK11, H2BC11, DFFB, PARP2, DOT1L, SOX9, TGM2, RPA3, NUP62, PCGF6, PCGF3, PRDM16, ZBED3, ERCC6, DEK, SOX6, EHMT1, SUPT4H1, NFE2, TSPYL4, SIRT1, ASH2L, FKBP5, DAXX, UBA52, PRDM8, ELP3, PHF2, DMPK, CHD2, DMAP1, H3-3B, MORF4L1, NAP1L4, CBX1, PHC2, CHAF1B, CLOCK, NASP, SIRT5, TRIM28, MAD2L2, HIRIP3, E2F4, H2AZ2, BTAF1, SIRT7, USF1, ARID1A, MCM10, JUND, SMARCD2, BRD8, GATA6, NSD3, SETDB1, BRD2, PADI4, CAPG, HMGN1, TLK2, RAD54B, CHRAC1, ZBTB38, EED, CITED2, PRDM2, NAP1L5, POLE3, SMARCA5, GAS2L1, MGMT, SMYD5, CITED1, CDYL2, PPARGC1A, HMG20B, TGM1, H3-3A, ARID3B, HMGB3, CBX5, SSRP1, CHD1, FKBP1A, SMYD4, ALKBH2, CXXC1, CTCF, SATB1, SIRT2, PRDM10, LMNB1, KIF22, CFL1, ASXL2, MORF4L2, IL15, RBBP5, IL1B, SCMH1, BRD9, SOX2, PRDM15, SMARCAD1, ARID3A, VAX2, PAK1, STAT3, ARID4B, PHF21A, ARID4A, FOXP3, TRIM33, CHD1L, BAZ1A, PI3, FOS, RBBP7, HDAC2, CHAF1A, GATA2, FOXA1, SMARCD1, FKBP2, H1-2, FBXW7, MDM2, BRD3, PCGF1, TP53, TAF3, WDR5, USP27X, HCFC1, SMYD3, PHF8, HDAC9, CENPA, PIM1, RARA, CHD5, JMJD1C, HMGB2, HDAC1, JUN, CREB1, MFAP1, ZBTB4, RARB, TSPYL2, STK4, DNMT1, RB1, MSH6, DNMT3B, RNF40, PRDM11, HDAC8, BRD1, NCOA1, BAZ1B, TIMELESS, BRD7, EIF2S3, TBL1XR1, HMGA1, H2BC21, MEN1, RCOR1, PRDM13, HMGN2, MBD4, CREBBP, DFFA, ATRX, POLR2B, PCNA, CBX6, HIRA, IL12A, PHC1, SMARCA1, SMARCD3, EZH2, TTK, BRD4, MECP2, PRKAA1, MTA3, SMARCAL1, BRAF, PHF5A, TOP1, LBR, CBX4, CYP3A4, MACROH2A1, RUVBL1, KMT5C, EHMT2, NAP1L3, RBL1, CHD9, MBD1, SSH2, SETD1A, SETMAR, NCOA3, NPM3, ID3, ATF2, TCF7L1, ZMYND11

Column: mmc2.xlsx-Chromatin-Unnamed_1
Genes (388): CYP2B6, MAFG, H3-3A, TCF7L1, JUN, ARID5B, SMYD2, CSE1L, CYP27B1, CITED4, PRDM13, RUVBL1, UBE2E1, PRDM8, FKBP1A, EP400, PIN1, HDAC10, RAD54B, RAD54L, PHF21A, PAM, RARA, CITED2, ASF1A, DMAP1, NCOA1, SIRT5, IL12A, HDAC4, NASP, MMP9, HDAC9, MAOB, RCOR1, HMGN4, NFKB1, SOX6, ATAD2, EP300, KMT5B, RCBTB1, CBX4, NSD3, JUND, CFL1, ING4, EIF2S3, CHD3, CYP3A4, MBD4, MEN1, MBD2, PRDM11, HMGA1, CHD7, CTSL, SLBP, PRDM6, MYC, UBA52, PLK1, PI3, MAD2L2, JMJD1C, BAZ2B, PARP2, RBBP5, IL15, CXXC1, SOX9, CREB1, SUV39H2, NAP1L5, H1-4, L3MBTL2, COMMD1, ASH1L, ARID4B, SUPT5H, TIMELESS, SMYD4, TRIM28, MBD5, ASF1B, NAP1L4, PRDM1, VIM, TSPYL4, SFMBT2, H2AJ, PHC1, POU2F1, PSIP1, TNF, FKBP2, RBBP4, NAP1L3, HMGB2, SMARCC1, DDB1, RNF20, LBR, ING1, NPM3, SMARCD2, E2F1, SMARCAD1, MYBL2, DFFA, BTAF1, TPM1, CHD6, CHD9, KDM4B, DMPK, MGMT, PARP1, ZBTB4, DLX2, SIRT6, CARM1, SMUG1, SIRT2, PHF5A, NCOA3, UBE2I, SFMBT1, TGM1, HMGN2, EDF1, FOXL2, GABRB3, ARID3B, DDX1, SND1, HMGN3, CTNNB1, TOX, TCF7L2, BAZ1A, SCMH1, SMYD5, ZBED3, MYO1C, PTMA, TLK2, BRDT, E2F4, GMNN, USF1, PJA2, SRCAP, PRKAA2, JUNB, SOX12, MTA2, POLR2B, PRKAA1, CHD5, SETD1B, TAF3, MAD2L1, ARID4A, FOXC2, TGM2, PCNA, HMG20B, ATF2, ARID1A, ARID5A, CHRAC1, SMARCA4, ASXL2, SMARCD3, SIN3B, BRD3, H2BC11, EZH1, ARID1B, RBBP7, GTF3C4, FKBP5, USP16, TSPYL5, HDAC1, MACROH2A2, CBX7, HDAC3, CBX3, PHF2, PRDM15, PADI4, YY1, SMARCC2, PRDM5, MAF, SAFB, HELLS, E2F3, PCMT1, JARID2, STK11, RB1, SMARCA2, CHD2, DFFB, DNMT3B, CAPG, ELP3, HBG1, PCGF5, CREBBP, TRIM33, FBXL19, SP3, ERCC6, HMGB1, SNAI1, STK4, MCM10, PRMT7, CUL4A, CITED1, SUPT4H1, MTA3, H1-2, H3-3B, NSD2, MACROH2A1, SMARCD1, SETDB1, PHC2, CEBPB, TTF2, SMARCB1, NR1I3, SMYD3, JMJD4, NFE2, GAS2L1, SMAD4, KIF22, UBE2A, BRD7, PPARGC1A, ZBTB38, PIM1, ID3, TCEA1, BRPF1, NR3C1, BRD8, MBD1, BAZ2A, PRKCD, DOT1L, GTF2I, BRD9, ASXL1, HMGN1, WNT5A, SIRT1, CBX6, OIP5, GATA2, HMG20A, LMNB1, MAFK, H2AZ2, ESR2, ASH2L, GSN, BRD4, SIRT7, SIRT4, PCGF1, MBD6, PCGF6, POLE3, PRDM16, IL1B, USP22, IRF3, GLI1, ATM, SMARCE1, TP53, REXO1, SET, MSH6, BRD1, MBD3, PRDM2, PRDM4, DOK4, H3-4, NUP62, HDAC11, HIRIP3, EHMT1, CUL4B, TAF1, NAP1L1, DEK, RPA3, DNMT3A, CDYL2, FOXA1, CDYL, CHD4, BMI1, SETMAR, PAX5, HMGA2, CNOT2, MCM2, WDR5, LMNB2, EED, SMARCA5, FOXA2, UXT, SMARCAL1, RARB, SIN3A, SATB1, TMPO, DNMT1, SSRP1, SETDB2, USP51, MORF4L2, PAK1, STAT6, HDAC5, RPA1, MDM2, CHD1, CHD8, RET, RNF40, AURKB, SETD1A, FOS, SOX2, TP53BP1, PHC3, H1-0, HDAC2, CBX5, BRAF, DICER1, CHAF1B, ALKBH2, CBX1, MFAP1, RNF2, GATA6, PRDM10, ARID3A, NPM1, STAT3, SUPT16H, MORF4L1, TOP1, ATR, TTK, PCGF3, CHAF1A, SSH2, RAD21, NSD1, GATA3, SIRT3, CENPA, TBL1XR1, BOP1, CTCF, KMT5C, HAT1, H2AZ1, FBXW7, CLOCK, SMARCA1, UBE2B, DAPK3, EZH2
